Gene lists read by software from the paper's tables and supplementary files (Rummagene). Names were converted to human gene symbols, whatever the organism studied; row order is not kept.

Genes (11): BCL2 BGLAP BMP2 BMP7 CXCR4 DMP1 DSPP FGF2 GAPDH IBSP MEPE
Column: mmc1.docx-0-Gene

Paper: PMC10239699
